Paper: PMC2675856
Source: Rummagene, which extracts columns of genes from supplementary tables. Genes are given as human symbols even where the study used another organism, and not in the table's order.

Column: cin-03-399.nxml--Gene
Caption: MYBL1, NEIL1 and SH3BP5 (Table S10). The characteristics of the network are described in **Table 2**  Regulatory network of genes best distinguishing ABC and GCBProliferationMAPK10MYBL1ASB13SH3BP5Block of proliferationBCL7AApoptosisBCL6DifferentiationFOXP1LMO2LAMPCOL3A1FN1NEIL1Immune cell specificIRF4
Genes (17): MAPK10 BCL7A IRAG2 LMO2 BCL6 IRF4 SH3BP5 FN1 BCL2 MYBL1 ASB13 NEIL1 FOXP1 CCN2 MME CCND2 COL3A1

Column: cin-03-399.nxml--Gene_Name
Genes (13): MYBL1 LMO2 IRAG2 CCND2 MAPK10 IRF4 BCL2 MME SH3BP5 FOXP1 BCL6 ASB13 NEIL1

Column: cin-03-399.nxml--Ensembl_ID; cin-03-399.nxml--Ensembl_gene_ID
Genes (43): IER5 IL6 CCDC14 CDKN2C HIF1A CIITA RFC4 CCNG2 ANK3 HSPA8 MMP11 H1-2 DNAJB9 MZF1 ELOA CDKN3 NEK2 EBF1 STAT5B BRWD1 GAS1 CYP1B1 KLF13 CDKN1A PLK2 STK17B BTNL9 DMTF1 TTC17 FAM107B AHI1 CXCL1 SGK1 MAF CDK7 HS2ST1 UBR7 MAP2K6 TSC22D1 STK17A MANF ARGLU1 IRF2

Column: cin-03-399.nxml--Gene_symbol
Genes (42): IRF2 DMTF1 CCDC14 MAF ELOA MZF1 HSPA8 TSC22D1 MANF IL6 MMP11 KLF13 STAT5B CYP1B1 CDKN1A CDK7 UBR7 CDKN3 HS2ST1 BRWD1 BTNL9 CXCL1 NEK2 DNAJB9 AHI1 GAS1 CCNG2 CIITA TTC17 EBF1 H1-2 HIF1A ANK3 RFC4 MAP2K6 ETV5 IER5 SGK1 FAM107B CDKN2C STK17A STK17B

Column: cin-03-399.nxml--Gene_ID
Genes (8): ARL8B SNX30 TRAM2 DCK NUDCD2 UBE2J1 EGR3 IPCEF1

Column: cin-03-399.nxml--Genes
Genes (6): BCL6 MAPK10 LMO2 CCND2 IRF4 BCL2

Column: cin-03-399.nxml--Functional_categories
Genes (12): SH3BP5 BCL6 BCL7A IRF4 FOXP1 COL3A1 ASB13 MAPK10 MYBL1 NEIL1 FN1 LMO2
